Paper: PMC7968630
Gene lists read by software from the paper's tables and supplementary files (Rummagene). Names were converted to human gene symbols, whatever the organism studied; row order is not kept.

Column: pone.0248430.s008.xlsx-CADD_annotation-Gene_Name
Caption: studied set of genes 140 unique mutations were indentified that fit the selection criteria (**S1 Table**)  Description of identified genetic aberrations.(XLSX)  Click here for additional data file
Genes (19): DICER1, SBDS, IDH1, CD276, TNFRSF4, DROSHA, IDH2, PDCD1, EZH2, CTLA4, TET2, TP53, DNMT3A, RUNX1, SRSF2, CD274, LAG3, SF3B1, ASXL1
